Paper: PMC7653322
Gene lists read by software from the paper's tables and supplementary files (Rummagene). Names were converted to human gene symbols, whatever the organism studied; row order is not kept.

Column: jvms-82-1529.nxml--Gene_symbol
Caption: genes involved in oxidative stress, metabolism, and negative energy balance (NEB) are shown in **Table 1**  Gene symbols and sequences of the primers used for quantitative real-time PCRForwardOxidative stressGPX3GPX1SOD1CATMT1AMT2AMGST3NFE2L2MetabolismPCPCK1IGF1RSLC2A4ACADVLACSL1CPT1APPARANegative energy balanceFGF21KLBHousekeeping geneGAPDHACTBRPL27
Genes (21): MGST3, GAPDH, SOD1, PCK1, PPARA, RPL27, ACADVL, FGF21, NFE2L2, ACSL1, MT2A, CAT, GPX1, ACTB, SLC2A4, MT1A, KLB, CPT1A, PC, IGF1R, GPX3
